Paper: PMC7713129
Source: Rummagene, which extracts columns of genes from supplementary tables. Genes are given as human symbols even where the study used another organism, and not in the table's order.

Column: 41467_2020_19971_MOESM16_ESM.xlsx-Suppl_Data_14-Unnamed_8
Caption: the WCM-UC cohort, which included 29 primary and metastatic UC tumor pairs (Supplementary Data **14**)  Supplementary Data 14
Genes (9): ADPRH, AKAP12, DLG1, GNMT, GORAB, HTRA3, KLK6, MYBBP1A, NIT2

Column: 41467_2020_19971_MOESM8_ESM.xlsx-Suppl_Data_6a-Supplemntary_Data_6a_Genes_harboring_pDGVs_in_WCM-UC_cohort_and_reported_in_COSMIC_Cancer_Gene_Census_list
Caption: of patients in this cohort (Supplementary Data 4). In the WCM-UC cohort, ITGA7, POLQ, KLK**6**  Supplementary Data 6
Genes (12): ARID1B, BRCA2, CLTCL1, FANCA, NAB2, POLQ, PTK6, PTPN13, RECQL4, TCF7L2, TET2, XPA

Column: 41467_2020_19971_MOESM8_ESM.xlsx-Suppl_Data_6b-Supplementary_Data_6b_Genes_harboring_pDGVs_in_TCGA-BLCA_cohort_and_reported_in_COSMIC_Cancer_Census_list
Caption: of patients in this cohort (Supplementary Data 4). In the WCM-UC cohort, ITGA7, POLQ, KLK**6**  Supplementary Data 6
Genes (50): ACVR2A, ARNT, ATM, ATR, BARD1, BCL9L, BLM, BRCA1, BRCA2, CBFA2T3, CBLC, CDKN2A, CHEK2, CREB3L1, CSMD3, CUX1, DDB2, DDX10, ERCC4, EXT2, FANCC, FANCD2, FANCG, FAT1, FBXO11, FES, FLT3, GPC5, LIFR, LZTR1, MRTFA, NBN, NCOA4, NF1, NFATC2, NFKBIE, NOTCH1, PALB2, POLQ, PPP6C, PTPRD, RB1, RET, RFWD3, RNF43, SPEN, TET2, USP44, XPC, ZFHX3

Column: 41467_2020_19971_MOESM8_ESM.xlsx-Suppl_Data_6c-Supplemetary_Data_6c_The_six_genes_harboring_pDGVs_in_WCM-UC_cohort_and_reported_to_have_germline_variants_in_the_COSMIC_Cancer_Gene_Census
Caption: of patients in this cohort (Supplementary Data 4). In the WCM-UC cohort, ITGA7, POLQ, KLK**6**  Supplementary Data 6
Genes (6): BRCA2, FANCA, POLQ, PTPN13, RECQL4, XPA

Column: 41467_2020_19971_MOESM8_ESM.xlsx-Suppl_Data_6d-Supplemetary_Data_6d_The_24_genes_harboring_pDGVs_in_TCGA-BLCA_cohort_and_reported_to_have_germline_variants_in_the_COSMIC_Cancer_Gene_Census
Caption: of patients in this cohort (Supplementary Data 4). In the WCM-UC cohort, ITGA7, POLQ, KLK**6**  Supplementary Data 6
Genes (24): ATM, ATR, BARD1, BLM, BRCA1, BRCA2, CDKN2A, CHEK2, DDB2, ERCC4, EXT2, FANCC, FANCD2, FANCG, FAT1, LZTR1, NBN, NF1, PALB2, POLQ, RB1, RET, RFWD3, XPC

Column: 41467_2020_19971_MOESM14_ESM.xlsx-Suppl_Data_12a-Unnamed_10
Caption: These clusters harbored a median of 5 variants (Fig. 3b, c, and Supplementary Data **12**)  Supplementary Data 12
Genes (26): ADPRH, AKR1B1, ARL11, CCDC136, CLTCL1, CNDP2, EPHB2, EPHB6, GNMT, GORAB, GPRC5A, IQGAP2, KLK6, MOB1A, NIT2, OSCP1, PINX1, PRR5, PTGDR, PTK6, RECQL4, RNASEL, TCHP, TFAP2A, TRIM32, XPA

Column: 41467_2020_19971_MOESM4_ESM.xlsx-Suppl_Data_2-Unnamed_9; 41467_2020_19971_MOESM4_ESM.xlsx-Suppl_Data_2-Unnamed_13; 41467_2020_19971_MOESM13_ESM.xlsx-Suppl_Data_11-Unnamed_5
Caption: UC patients in our WCM cohort. WES data were analyzed using DGVar (Figs. 1a, **2**)  Supplementary Data 2
Genes (50): ADPRH, AKAP12, AKR1B1, ARID1B, ARL11, BRCA2, CAVIN3, CCDC136, CEACAM1, CLTCL1, CMTM5, CNDP2, DCDC2, DLG1, EPHB2, EPHB6, FANCA, GNMT, GORAB, GPRC5A, HIVEP3, HTRA3, IGF2R, ING1, IQGAP2, ITGA7, KLK6, MOB1A, MYBBP1A, NAB2, NIT2, OSCP1, PANX2, PINX1, POLQ, PRR5, PTGDR, PTK6, PTPN13, RECQL4, RNASEL, SYNM, TCF7L2, TCHP, TET2, TFAP2A, TRIM32, TSLP, VEGFA, XPA

Column: 41467_2020_19971_MOESM6_ESM.xlsx-Suppl_Data_4-Unnamed_8
Caption: WES data from the TCGA bladder cancer study (TCGA-BLCA). We identified 315 pDGVs in **4**  Supplementary Data 4
Genes (164): ABCG2, ACVR2A, ADPRH, AIM2, ALOX15, ANXA7, ARL11, ARNT, ATM, ATR, BARD1, BCL9L, BHLHE41, BLM, BRCA1, BRCA2, CAPG, CASP5, CAVIN3, CBFA2T3, CBLC, CDKN2A, CFTR, CHD5, CHEK2, CLU, CMTM5, CREB3L1, CSMD3, CUX1, CYB561D2, DCLRE1A, DDB2, DDX10, DEUP1, DIABLO, DKK3, DLC1, DLEC1, DMBT1, DOK3, DPP4, ECRG4, EHF, EPHA2, EPHB2, EPHB6, ERCC4, EXT2, EXTL3, FANCC, FANCD2, FANCG, FAT1, FBXL13, FBXO11, FES, FLT3, GJB2, GLS2, GPC5, GPRC5A, GSDME, GSN, GSTT1, GUCY2C, HDAC3, HNF4A, HOMER2, HRG, HTATIP2, IFT88, IGFALS, IGFBPL1, IL17RD, ING1, ITGA7, ITGB3, KCNRG, KLK6, KRT19, LHX4, LIFR, LIMA1, LITAF, LRIG1, LZTR1, MAD1L1, MCPH1, MDC1, MME, MRTFA, MST1R, MTUS1, MYBBP1A, MYO1A, NBN, NCOA4, NEDD4, NF1, NFATC2, NFKBIE, NOTCH1, NR4A1, NUPR1, OSCP1, OSGIN1, PAEP, PALB2, PER2, PINX1, PKD1, PLCD1, POLQ, PPP2R1B, PPP6C, PRDM4, PRICKLE1, PTGDR, PTPN1, PTPRD, PYCARD, RACK1, RAD51C, RB1, RBBP8, RBL1, RET, RFWD3, RITA1, RNASEL, RNF43, RTN4IP1, S100A2, SALL2, SAMD9L, SIRT3, SLIT2, SLX4, SMARCA2, SMYD4, SPARCL1, SPEN, SYNM, TCHP, TET2, TFPI2, THRA, THSD1, TNFRSF10B, TNFRSF12A, TPTE2, TRIM15, TRIM31, TRIM35, TSPAN32, UBE4B, UFL1, USP44, VIL1, XAF1, XPC, ZC3H10, ZFHX3

Column: 41467_2020_19971_MOESM6_ESM.xlsx-Suppl_Data_4-Unnamed_12
Caption: WES data from the TCGA bladder cancer study (TCGA-BLCA). We identified 315 pDGVs in **4**  Supplementary Data 4
Genes (162): ABCG2, ACVR2A, ADPRH, AIM2, ALOX15, ANXA7, ARL11, ARNT, ATM, ATR, BARD1, BCL9L, BHLHE41, BLM, BRCA1, BRCA2, CAPG, CASP5, CAVIN3, CBFA2T3, CBLC, CDKN2A, CFTR, CHD5, CHEK2, CLU, CMTM5, CREB3L1, CSMD3, CUX1, CYB561D2, DCLRE1A, DDB2, DDX10, DEUP1, DIABLO, DKK3, DLC1, DLEC1, DMBT1, DOK3, DPP4, ECRG4, EHF, EPHA2, EPHB2, EPHB6, ERCC4, EXT2, EXTL3, FANCC, FANCD2, FANCG, FAT1, FBXL13, FBXO11, FES, FLT3, GJB2, GLS2, GPC5, GPRC5A, GSDME, GSN, GUCY2C, HDAC3, HNF4A, HOMER2, HRG, HTATIP2, IFT88, IGFALS, IGFBPL1, IL17RD, ING1, ITGA7, ITGB3, KCNRG, KLK6, KRT19, LHX4, LIFR, LIMA1, LITAF, LRIG1, LZTR1, MAD1L1, MCPH1, MDC1, MME, MRTFA, MST1R, MTUS1, MYBBP1A, MYO1A, NBN, NEDD4, NF1, NFATC2, NFKBIE, NOTCH1, NR4A1, NUPR1, OSCP1, OSGIN1, PAEP, PALB2, PER2, PINX1, PKD1, PLCD1, POLQ, PPP2R1B, PPP6C, PRDM4, PRICKLE1, PTGDR, PTPN1, PTPRD, PYCARD, RACK1, RAD51C, RB1, RBBP8, RBL1, RET, RFWD3, RITA1, RNASEL, RNF43, RTN4IP1, S100A2, SALL2, SAMD9L, SIRT3, SLIT2, SLX4, SMARCA2, SMYD4, SPARCL1, SPEN, SYNM, TCHP, TET2, TFPI2, THRA, THSD1, TNFRSF10B, TNFRSF12A, TPTE2, TRIM15, TRIM31, TRIM35, TSPAN32, UBE4B, UFL1, USP44, VIL1, XAF1, XPC, ZC3H10, ZFHX3

Column: 41467_2020_19971_MOESM5_ESM.xlsx-Suppl_Data_3a-Supplementary_Data_3a_List_of_the_1604_cancer-related_genes_used_in_DGVar
Caption: had metastatic disease. The majority of patients (61/80 (76%)) had a history of smoking, **3**  Supplementary Data 3
Genes (1399): A1CF, ABCG2, ABI1, ABI2, ABL1, ABL2, ACHE, ACKR3, ACVR1, ACVR1C, ACVR2A, ACY1, ADAMTS18, ADAMTS8, ADAMTS9, ADARB1, ADPRH, AFAP1L2, AFDN, AFF3, AFF4, AGTR1, AHCYL1, AHNAK, AHR, AHRR, AIF1, AIM2, AIMP1, AIMP2, AIP, AJAP1, AKAP12, AKR1B1, AKT1, AKT2, AKT3, ALDH1A2, ALK, ALOX15, ALOX15B, ALPL, AMER1, AMH, ANAPC1, ANGPTL4, ANP32A, ANXA1, ANXA7, APAF1, APC, APOBEC3B, AR, ARAF, ARB2A, ARF1, ARG1, ARHGAP26, ARHGAP29, ARHGAP5, ARHGEF10, ARHGEF10L, ARHGEF12, ARID1A, ARID1B, ARID2, ARL11, ARL6IP5, ARMC10, ARMC5, ARNT, ASCL1, ASS1, ASXL1, ASXL2, ATF1, ATF3, ATM, ATMIN, ATP1A1, ATP2B3, ATR, ATRX, AXIN1, AXIN2, AZGP1, B2M, BANP, BAP1, BARD1, BASP1, BATF2, BAX, BAZ1A, BBC3, BCL10, BCL11A, BCL11B, BCL2, BCL2L11, BCL2L12, BCL3, BCL6, BCL6B, BCL9, BCL9L, BCOR, BCORL1, BCR, BECN1, BEX2, BHLHE41, BICRA, BIK, BIN1, BIRC3, BIRC6, BLCAP, BLID, BLM, BLNK, BMAL1, BMF, BMP10, BMP2, BMP4, BMPR1A, BMPR2, BNIP3L, BRAF, BRCA1, BRCA2, BRD3, BRD4, BRD7, BRF1, BRINP1, BRIP1, BRMS1, BRSK1, BTG1, BTG2, BTG3, BTG4, BTK, BUB1B, CABLES1, CACNA1D, CACNA2D3, CADM1, CADM2, CADM3, CADM4, CALR, CAMK2N1, CAMTA1, CAPG, CARD11, CARS1, CASP2, CASP3, CASP5, CASP8, CASP9, CAT, CAV1, CAVIN3, CBFA2T3, CBFB, CBL, CBLB, CBLC, CBX5, CCAR1, CCAR2, CCDC136, CCDC154, CCDC6, CCN2, CCN6, CCNB1IP1, CCNC, CCND1, CCND2, CCND3, CCNDBP1, CCNE1, CCR4, CCR7, CD274, CD28, CD4, CD44, CD74, CD79A, CD79B, CD82, CDC73, CDCP1, CDH1, CDH10, CDH11, CDH13, CDH17, CDH4, CDH5, CDK12, CDK2, CDK2AP1, CDK4, CDK6, CDKN1A, CDKN1B, CDKN1C, CDKN2A, CDKN2B, CDKN2C, CDO1, CDX2, CEACAM1, CEBPA, CEBPD, CFTR, CHD1, CHD2, CHD4, CHD5, CHEK1, CHEK2, CHFR, CHST10, CHST11, CHUK, CIC, CIITA, CITED2, CIZ1, CLDN1, CLDN23, CLTC, CLTCL1, CLU, CMTM3, CMTM5, CNBP, CNDP2, CNN1, CNOT3, CNTNAP2, COP1, COPS2, CPEB3, CPNE7, CREB1, CREB3L1, CREB3L2, CREBBP, CREM, CRIPTO, CRLF2, CRNN, CRTC1, CSF1R, CSF2, CSF3R, CSMD1, CSMD3, CSNK1A1, CSRNP1, CST5, CST6, CTCF, CTCFL, CTDSPL, CTNNA2, CTNNA3, CTNNB1, CTNNBIP1, CTNND1, CTNND2, CUL1, CUL2, CUL3, CUL5, CUX1, CXCL10, CXCL12, CXCL14, CXCR2, CXCR4, CXXC4, CXXC5, CYB561D2, CYB5A, CYB5R2, CYGB, CYLD, CYSLTR2, DAB2, DAB2IP, DACH1, DACT1, DAPK1, DAPK2, DAPK3, DAXX, DCC, DCDC2, DCLRE1A, DCN, DCUN1D3, DDB2, DDIT3, DDR2, DDX10, DDX3X, DDX5, DDX6, DEFB1, DEK, DENND2B, DENND2D, DEUP1, DFFA, DGCR8, DIABLO, DICER1, DIDO1, DIRAS1, DIRAS3, DKK1, DKK3, DLC1, DLEC1, DLG1, DLK1, DMBT1, DMD, DMTF1, DNAI7, DNAJA3, DNAJB1, DNAJB4, DNAJC11, DND1, DNM2, DNMT1, DNMT3A, DNMT3B, DOK1, DOK2, DOK3, DPH1, DPP4, DROSHA, DSC3, DSP, DUSP1, DUSP22, DUSP26, DUSP5, DUSP6, DUSP9, E2F1, E2F2, E2F3, EAF1, EAF2, EBF1, EBF3, ECT2, EDA2R, EDNRB, EED, EEF1A1, EEF1E1, EFNA5, EGFR, EGLN1, EGLN3, EGR1, EGR2, EHD3, EHF, EI24, EIF3E, EIF3F, ELF3, ELF4, ELK4, ELL, ELOA, EMP1, EMP2, EP300, EPAS1, EPB41, EPB41L3, EPHA1, EPHA2, EPHA3, EPHB2, EPHB3, EPHB4, EPHB6, EPS15, ERBB2, ERBB3, ERBB4, ERCC2, ERCC3, ERCC4, ERCC5, ERF, ERG, ERRFI1, ESR1, ESR2, ESRP1, ESRRB, ETNK1, ETS2, ETV1, ETV4, ETV5, ETV6, EWSR1, EXT1, EXT2, EXTL1, EXTL2, EXTL3, EYA4, EZH1, EZH2, FABP3, FADD, FANCA, FANCC, FANCD2, FANCE, FANCF, FANCG, FAS, FAT1, FAT4, FBLN1, FBLN2, FBP1, FBXL13, FBXO11, FBXO25, FBXO31, FBXO32, FBXW7, FCGR2B, FCRL4, FEN1, FES, FEV, FGFR1, FGFR2, FGFR3, FGFR4, FH, FHIT, FHL1, FLCN, FLI1, FLNA, FLT3, FLT4, FOXA1, FOXA2, FOXC1, FOXD3, FOXL2, FOXO1, FOXO3, FOXO4, FOXO6, FOXP1, FOXP3, FOXR1, FRK, FRS3, FSTL1, FSTL3, FUBP1, FUS, FXN, FYRD1, FZR1, G0S2, GABARAP, GADD45A, GADD45B, GADD45G, GADD45GIP1, GALR1, GANAB, GAS1, GATA1, GATA2, GATA3, GATA4, GATA5, GBP1, GGNBP2, GJA1, GJB2, GKN1, GKN2, GLI1, GLIPR1, GLS2, GNA11, GNAQ, GNAS, GNAT1, GNMT, GORAB, GPC3, GPC5, GPRC5A, GPX3, GREM1, GRIN2A, GRM3, GSDME, GSK3B, GSN, GSTP1, GSTT1, GTPBP4, GUCY2C, H2AX, H3-3A, H3-3B, H3C2, HACD4, HACE1, HBP1, HCAR2, HDAC1, HDAC3, HECA, HEPACAM, HEY1, HIC1, HIF1A, HINT1, HIP1, HIPK2, HIRA, HIVEP1, HIVEP3, HLF, HLTF, HMGA1, HMGA2, HNF1A, HNF4A, HNRNPA2B1, HOMER2, HOPX, HOXA11, HOXA13, HOXA9, HOXB13, HOXC11, HOXC13, HOXD11, HOXD13, HPGD, HRAS, HRG, HSP90B1, HSPB7, HSPD1, HTATIP2, HTRA1, HTRA2, HTRA3, ID3, ID4, IDH1, IDH2, IER3, IFI16, IFT88, IGF1, IGF2BP2, IGF2R, IGFALS, IGFBP3, IGFBP4, IGFBP5, IGFBP7, IGFBPL1, IKBKB, IKZF1, IKZF2, IKZF3, IL17A, IL17RD, IL24, IL6ST, IL7R, ILK, ING1, ING2, ING3, ING4, ING5, INPP4B, INTS6, IQGAP2, IRAG1, IRAG2, IRF1, IRF3, IRF4, IRF5, IRF8, IRS4, IRX1, ISG15, ITGA5, ITGA7, ITGAV, ITGB1, ITGB3, JAK1, JAK2, JAK3, JDP2, JUN, JUP, KANK1, KAT5, KAT6A, KAT6B, KAT7, KCNJ5, KCNRG, KDM3A, KDM3B, KDM5A, KDM5C, KDM6A, KDM8, KDR, KEAP1, KIF1B, KIF7, KISS1, KIT, KL, KLF10, KLF4, KLF5, KLF6, KLK10, KLK6, KMT2A, KMT2C, KMT2D, KNL1, KNSTRN, KRAS, KRIT1, KRT19, L3MBTL4, LARP4B, LAT2, LATS1, LATS2, LCK, LEF1, LEFTY1, LEFTY2, LEPROTL1, LGALS7, LHX4, LHX6, LIFR, LIMA1, LIMD1, LIN9, LITAF, LLGL1, LMNTD1, LMO1, LMO2, LOX, LPP, LRIG1, LRIG3, LRP1B, LRRC3B, LRRC4, LSAMP, LTF, LXN, LYL1, LZTR1, LZTS1, MAD1L1, MADD, MAF, MAFB, MAL, MALT1, MAML2, MAP2K1, MAP2K2, MAP2K4, MAP3K1, MAP3K13, MAP3K4, MAP3K8, MAP4K1, MAPK1, MAPK10, MAPK9, MARCKS, MARVELD1, MAT2A, MAX, MBD4, MCC, MCM9, MCPH1, MDC1, MDM2, MDM4, MECOM, MED12, MEN1, MET, MFSD2A, MGMT, MIA, MIA2, MINDY3, MITF, MLF1, MLH1, MLH3, MLLT10, MME, MN1, MNT, MOB1A, MOB1B, MPL, MRTFA, MSH2, MSH6, MSI2, MSMB, MST1, MST1R, MT1F, MT1G, MT1M, MT2A, MTAP, MTCP1, MTOR, MTSS1, MTUS1, MUC16, MUC4, MUS81, MUTYH, MXI1, MYB, MYBBP1A, MYC, MYCL, MYCN, MYD88, MYH9, MYO18B, MYO1A, MYOD1, MZB1, N4BP2, NAB2, NAPEPLD, NBN, NCOA2, NCOA4, NCOA5, NCOR1, NCOR2, NDN, NDRG1, NDRG2, NDRG4, NDST4, NEDD4, NEDD4L, NEURL1, NF1, NF2, NFATC2, NFE2L2, NFKB1, NFKB2, NFKBIE, NGFR, NHERF1, NINJ1, NIT2, NKX2-1, NKX2-8, NKX3-1, NME1, NNAT, NOL7, NOP53, NOTCH1, NOTCH2, NOTCH3, NPAS2, NPM1, NPRL2, NR0B2, NR1I2, NR2C2, NR4A1, NR4A3, NRAS, NRBP1, NRCAM, NRF1, NRG1, NRSN2, NSD2, NSD3, NT5C2, NTHL1, NTRK1, NTRK3, NUAK1, NUMB, NUP98, NUPR1, NUTM1, OLFM4, OLIG2, ONECUT1, OPCML, OSCP1, OSGIN1, P2RY8, PABPC1, PACRG, PAEP, PAFAH1B1, PAIP2, PALB2, PANO1, PANX2, PARK7, PARP1, PATZ1, PAWR, PAX3, PAX4, PAX5, PAX6, PBRM1, PBX1, PCDH10, PCDH17, PCDH8, PCDH9, PCDHGC3, PCGF2, PDCD1LG2, PDCD4, PDCD5, PDGFB, PDGFRA, PDGFRB, PDGFRL, PDLIM4, PDS5B, PDSS2, PDX1, PEA15, PEBP1, PEG3, PER1, PER2, PF4, PFN1, PGR, PGRMC2, PHACTR4, PHB1, PHC3, PHF6, PHLDA2, PHLDA3, PHLPP1, PHLPP2, PHOX2A, PHOX2B, PIAS1, PIK3CA, PIK3CB, PIK3R1, PIM1, PIN1, PINX1, PIWIL2, PKD1, PKNOX1, PLA2G2A, PLA2G7, PLA2R1, PLAAT2, PLAAT3, PLAAT4, PLAG1, PLAGL1, PLCB3, PLCD1, PLCE1, PLCG1, PLD1, PLEKHO1, PLK1, PLK2, PLK5, PLXNC1, PML, PMS2, PNN, POLD1, POLE, POLG, POLQ, POT1, POU2AF1, POU2F3, POU5F1, POU6F2, PPARA, PPARG, PPM1A, PPM1D, PPM1L, PPP1CA, PPP1R1B, PPP2CA, PPP2CB, PPP2R1A, PPP2R1B, PPP2R2C, PPP2R5C, PPP3CC, PPP6C, PRDM1, PRDM11, PRDM16, PRDM2, PRDM4, PRDM5, PREX2, PRF1, PRICKLE1, PRKAA1, PRKAA2, PRKACA, PRKAR1A, PRKCB, PRKCD, PRKCE, PRKN, PRODH, PROX1, PRR5, PSIP1, PTCH1, PTCH2, PTEN, PTGDR, PTK6, PTPA, PTPN1, PTPN11, PTPN12, PTPN13, PTPN2, PTPN23, PTPN6, PTPRB, PTPRC, PTPRD, PTPRJ, PTPRK, PTPRT, PYCARD, PYHIN1, QKI, RAB25, RAB7A, RAC1, RACK1, RAD17, RAD21, RAD23B, RAD51B, RAD51C, RAF1, RANBP2, RANBP9, RAP1A, RAP1GAP, RAP1GDS1, RARA, RARB, RASAL1, RASAL2, RASL10A, RASL10B, RASL11A, RASSF1, RASSF10, RASSF2, RASSF3, RASSF4, RASSF5, RASSF8, RB1, RB1CC1, RBBP7, RBBP8, RBL1, RBL2, RBM10, RBM14, RBM38, RBM4, RBM5, RBM6, RBMS3, RBMX, RBP1, RCHY1, RECK, RECQL4, REL, RET, RFWD3, RHOA, RHOB, RHOBTB2, RHOH, RIGI, RINT1, RITA1, RMI2, RNASEL, RNASET2, RND3, RNF111, RNF144A, RNF180, RNF43, RNF8, RNH1, ROBO1, ROBO2, ROR2, ROS1, RPA1, RPL10, RPL11, RPL22, RPL5, RPRM, RPS6KA2, RPS6KA6, RSPO2, RSPO3, RTN4, RTN4IP1, RUNX1, RUNX1T1, RUNX2, RUNX3, S100A11, S100A2, SAA1, SAFB, SAFB2, SALL2, SALL4, SAMD9L, SASH1, SBDS, SCGB3A1, SCRIB, SCUBE2, SCYL1, SDHA, SDHAF2, SDHB, SDHC, SDHD, SEC14L2, SELENBP1, SEMA3B, SEMA3F, SEPTIN4, SERPINB5, SERPINI2, SET, SETBP1, SETD1B, SETD2, SF3B1, SFN, SFPQ, SFRP1, SFRP2, SFRP4, SFRP5, SGK1, SGMS1, SH2B3, SH3GL1, SH3GLB1, SHISA3, SHPRH, SHQ1, SIAH1, SIK1, SIRPA, SIRT1, SIRT2, SIRT3, SIRT4, SIRT6, SIX1, SIX2, SKI, SKIL, SKP2, SLC34A2, SLC39A1, SLC39A4, SLC5A8, SLIT2, SLX4, SMAD2, SMAD3, SMAD4, SMARCA2, SMARCA4, SMARCB1, SMARCC1, SMARCD1, SMARCE1, SMC1A, SMCHD1, SMO, SMYD4, SND1, SOCS1, SOCS3, SOD2, SOX1, SOX11, SOX15, SOX2, SOX21, SOX7, SP100, SPARC, SPARCL1, SPEN, SPI1, SPINK7, SPINT2, SPOP, SPRY2, SPRY4, SPTBN1, SRC, SRGAP3, SRPX, SRSF2, SRSF3, SSBP2, SSX1, SSX2, SSX4, ST13, ST7, STAG1, STAG2, STARD13, STAT1, STAT3, STAT5A, STAT5B, STAT6, STIL, STK10, STK11, STRADA, STUB1, SUFU, SUZ12, SYK, SYNM, SYNPO2, SYT13, TAF15, TAGLN, TAL1, TAL2, TANK, TAT, TBL1XR1, TBL2, TBX3, TBX5, TCEAL7, TCF3, TCF4, TCF7L2, TCHP, TCL1A, TEC, TENT5C, TERT, TES, TET1, TET2, TFAP2A, TFE3, TFEB, TFPI2, TGFB1, TGFBI, TGFBR2, TGFBR3, TGM3, THBD, THBS1, THRA, THRB, THSD1, THY1, TIMP3, TIPE2, TLX1, TLX3, TMEFF1, TMEFF2, TMEM127, TMPRSS11A, TMPRSS6, TNC, TNFAIP3, TNFRSF10A, TNFRSF10B, TNFRSF12A, TNFRSF14, TNFRSF17, TNFRSF18, TNFSF12, TNFSF9, TNK1, TOM1L2, TOPORS, TP53, TP53BP1, TP53BP2, TP53INP1, TP63, TP73, TPM3, TPTE2, TRAF7, TREX2, TRIM13, TRIM15, TRIM24, TRIM27, TRIM3, TRIM31, TRIM32, TRIM33, TRIM35, TRIM62, TRIT1, TRRAP, TSC1, TSC2, TSC22D1, TSG101, TSHR, TSLP, TSPAN13, TSPAN32, TSSC4, TTC4, TTF1, TUSC1, TUSC2, TWIST2, TXNIP, U2AF1, UBE2QL1, UBE4B, UBIAD1, UBR5, UCHL1, UFL1, UHRF2, UIMC1, UNC5A, UNC5B, UNC5C, UNC5D, USP12, USP33, USP44, USP6, USP8, UVRAG, VDR, VEGFA, VEZT, VHL, VIL1, VIM, VPS53, VSNL1, VWA5A, WAS, WDR11, WDR48, WFDC1, WIF1, WNK2, WNT11, WNT5A, WNT7A, WRN, WT1, WWOX, WWTR1, XAF1, XPA, XPC, XPO1, XPO5, XRCC5, YAP1, YPEL3, YWHAE, ZBTB16, ZBTB18, ZBTB4, ZBTB48, ZBTB7C, ZC3H10, ZDHHC2, ZEB1, ZFHX3, ZFP36, ZFP36L2, ZFP82, ZHX2, ZIC1, ZMYM3, ZMYND10, ZMYND11, ZNF185, ZNF292, ZNF331, ZNF366, ZNF382, ZNF521, ZNF668, ZNRF3, ZRSR2, ZYX

Column: 41467_2020_19971_MOESM5_ESM.xlsx-Suppl_Data_3a-Unnamed_4
Caption: had metastatic disease. The majority of patients (61/80 (76%)) had a history of smoking, **3**  Supplementary Data 3
Genes (157): ACVR2A, ADPRH, AIM2, AKAP12, AKR1B1, ANXA7, ARID1B, ARL11, ARNT, ATM, ATR, BARD1, BCL9L, BHLHE41, BLM, BRCA1, BRCA2, CASP5, CAVIN3, CBFA2T3, CCDC136, CDKN2A, CEACAM1, CFTR, CHD5, CHEK2, CLTCL1, CMTM5, CNDP2, CREB3L1, CSMD3, CUX1, CYB561D2, DCDC2, DCLRE1A, DDB2, DEUP1, DIABLO, DKK3, DLC1, DLEC1, DLG1, DOK3, ECRG4, EHF, EPHA2, EPHB2, EPHB6, ERCC4, EXTL3, FANCA, FANCG, FAT1, FBXL13, FBXO11, FES, GJB2, GLS2, GORAB, GPC5, GPRC5A, GSDME, GSN, HDAC3, HIVEP3, HNF4A, HOMER2, HTRA3, IFT88, IGF2R, IL17RD, IQGAP2, ITGA7, KCNRG, KLK6, KRT19, LHX4, LIMA1, LITAF, LRIG1, LZTR1, MAD1L1, MCPH1, MOB1A, MST1R, MTUS1, MYBBP1A, MYO1A, NAB2, NBN, NCOA4, NEDD4, NF1, NFATC2, NFKBIE, NIT2, NOTCH1, NR4A1, NUPR1, OSCP1, OSGIN1, PAEP, PALB2, PANX2, PINX1, PKD1, PLCD1, POLQ, PPP2R1B, PRICKLE1, PRR5, PTK6, PTPN1, PTPN13, PTPRD, PYCARD, RAD51C, RB1, RBBP8, RBL1, RECQL4, RET, RITA1, RNASEL, RNF43, RTN4IP1, S100A2, SAMD9L, SIRT3, SLIT2, SLX4, SMARCA2, SMYD4, SPARCL1, SPEN, SYNM, TCF7L2, TCHP, TET2, TFAP2A, THSD1, TNFRSF10B, TNFRSF12A, TPTE2, TRIM31, TRIM32, TSLP, TSPAN32, UBE4B, UFL1, USP44, VEGFA, XAF1, XPA, XPC, ZC3H10, ZFHX3

Column: 41467_2020_19971_MOESM5_ESM.xlsx-Suppl_Table_3c-Supplementary_Data_3c_List_of_the_clinical_targeted_47-gene_panel_developed_by_Invitae
Caption: had metastatic disease. The majority of patients (61/80 (76%)) had a history of smoking, **3**  Supplementary Data 3
Genes (46): ATM, AXIN2, BARD1, BMPR1A, BRCA1, BRCA2, BRIP1, CDH1, CDK4, CDKN2A, CHEK2, CTNNA1, DICER1, EPCAM, GREM1, HOXB13, KIT, MEN1, MLH1, MSH2, MSH3, MSH6, MUTYH, NBN, NF1, NTHL1, PALB2, PDGFRA, PMS2, POLD1, POLE, PTEN, RAD50, RAD51C, RAD51D, SDHA, SDHB, SDHC, SDHD, SMAD4, SMARCA4, STK11, TP53, TSC1, TSC2, VHL

Column: 41467_2020_19971_MOESM7_ESM.xlsx-Suppl_Data_5c-Unnamed_5
Caption: analyze the germline WES data from the TCGA bladder cancer study (TCGA-BLCA). We identified 31**5**  Supplementary Data 5
Genes (45): ANXA7, ARL11, ARNT, ATM, BLM, BRCA2, CAVIN3, CBFA2T3, CHEK2, CMTM5, CNDP2, CYB561D2, DCLRE1A, DLEC1, DMBT1, DOK3, EPHA2, EPHB2, EPHB6, FAT1, GJB2, GPRC5A, GSDME, GSTT1, ING1, ITGA7, KCNRG, KLK6, MAD1L1, MST1R, MTUS1, NOTCH1, OSCP1, PER2, PKD1, PLCD1, POLQ, PPP2R1B, PTGDR, RNASEL, SAMD9L, SLIT2, TPTE2, TSPAN32, XAF1

Column: 41467_2020_19971_MOESM17_ESM.xlsx-Suppl_Data_15-Unnamed_13
Caption: 14 patients had at least one pathway-level GSI (p value < 0.05) (Supplementary Data **15**)  Supplementary Data 15
Genes (15): ARID1B, DLG1, FANCA, ITGA7, KLK6, POLQ, PRR5, PTK6, PTPN13, RNASEL, TCF7L2, TET2, TFAP2A, VEGFA, XPA

Column: 41467_2020_19971_MOESM15_ESM.xlsx-Suppl_Data_13-Unnamed_8
Caption: found that 53% of pDGVs showed evidence of LOH (Fig. 5a and Supplementary Data **13**)  Supplementary Data 13
Genes (45): ADPRH, AKAP12, AKR1B1, ARID1B, ARL11, BRCA2, CAVIN3, CEACAM1, CLTCL1, CMTM5, CNDP2, DCDC2, DLG1, EPHB2, EPHB6, FANCA, GNMT, GORAB, GPRC5A, HIVEP3, HTRA3, IGF2R, ING1, ITGA7, KLK6, MOB1A, MYBBP1A, NAB2, NIT2, PINX1, POLQ, PRR5, PTGDR, PTK6, PTPN13, RECQL4, RNASEL, SYNM, TCF7L2, TCHP, TET2, TFAP2A, TRIM32, VEGFA, XPA
